Paper: PMC8931386
Source: Rummagene, which extracts columns of genes from supplementary tables. Genes are given as human symbols even where the study used another organism, and not in the table's order.

Column: pnas.2116730119.sd11.xlsx-Sheet_1-Unnamed_1
Genes (312): A1BG, A2M, AACS, ABCC2, ACTB, ACTC1, ACTG1, ACTN1, ACTR3, ADIPOQ, AFM, AGT, AHSG, ALB, ALDOA, ALDOB, AMBP, ANG, ANGPTL6, ANK1, ANXA6, APCS, APMAP, APOA1, APOA2, APOA4, APOB, APOC1, APOC2, APOC3, APOC4, APOD, APOE, APOF, APOH, APOL1, APOM, ARPC1B, ATP2A3, ATP5F1B, ATRN, AZGP1, B2M, BCHE, BLVRB, BST1, BTD, C1QA, C1QB, C1QC, C1R, C1RL, C1S, C2, C3, C4A, C4B, C4BPA, C4BPB, C5, C6, C7, C8A, C8B, C8G, C9, CA1, CA2, CALR, CAMP, CAP1, CAPZA1, CAT, CAVIN2, CD14, CD5L, CDH13, CETP, CFB, CFD, CFH, CFHR1, CFHR2, CFHR3, CFHR5, CFI, CFL1, CFP, CHL1, CHN2, CLEC3B, CLIC1, CLU, CNDP1, CNN2, COL18A1, COL6A3, COMP, CORO1A, CORO1C, CP, CPB2, CPN1, CPN2, CRP, CST3, CTSD, DBH, DEFA1, ECM1, EFEMP1, ENPP2, ERN1, F10, F11, F12, F13A1, F13B, F2, F5, F7, F9, FBLN1, FCGBP, FCGR3B, FCN2, FCN3, FERMT3, FETUB, FGA, FGB, FGL1, FLNA, FN1, FOXN4, FTL, GAPDH, GC, GGH, GP1BA, GPI, GPLD1, GPX3, GREB1L, GSN, GSTP1, HABP2, HBA1, HBB, HBD, HBG1, HGFAC, HLA-A, HP, HPR, HPX, HRG, HSPA5, HSPA8, HSPG2, ICAM1, IGFALS, IGFBP2, IGFBP3, IGFBP4, IGFBP6, IGL, IGLL1, IGLL5, INHBC, ITGA2B, ITGB3, ITIH1, ITIH2, ITIH3, ITIH4, JCHAIN, KLKB1, KNG1, KRT1, KRT10, KRT2, KRT86, KRT9, LBP, LCAT, LCN2, LCP1, LDHB, LGALS1, LGALS3BP, LILRA3, LIMS1, LOC102723407, LOC102724971, LPA, LRG1, LTF, LUM, LYZ, MAN1A1, MASP2, MBL2, MFAP4, MICU2, MINPP1, MMP2, MMRN1, MMRN2, MST1, MYH9, MYL12A, MYL6, NEB, OAF, OGN, ORM1, ORM2, PARN, PARVB, PCOLCE, PCSK9, PCYOX1, PDIA3, PDLIM1, PF4, PFN1, PGLYRP2, PI16, PIGR, PIKFYVE, PKM, PLEK, PLG, PLTP, PON1, PPBP, PPIA, PRDX2, PRDX6, PRG4, PROC, PROS1, PROZ, PRSS1, PSMA5, PZP, QSOX1, RAB10, RAP1B, RBP4, RNASE1, RNASE4, RTN4, RTN4R, S100A12, S100A8, S100A9, SAA1, SAA2, SAA4, SELENOP, SELL, SELP, SERPINA1, SERPINA10, SERPINA3, SERPINA4, SERPINA5, SERPINA6, SERPINA7, SERPINC1, SERPIND1, SERPINF1, SERPINF2, SERPING1, SH3BGRL3, SHBG, SLC2A14, SLC35D4, SLC4A1, SPARC, SPARCL1, STOM, SYNM, TAGLN2, TF, TFRC, TGFBI, TGFBR2, THBS1, THBS4, TIMP1, TLN1, TNXB, TPI1, TPM3, TPM4, TTR, TUBA4A, TUBB, TUBB1, TYMP, VASN, VCL, VNN1, VTN, VWF, WDR1, YWHAE, YWHAZ, ZYX

Column: pnas.2116730119.sd11.xlsx-Sheet_1-Unnamed_19
Genes (42): ADIPOQ, AFM, AHSG, AMBP, APOA1, APOA4, APOC1, APOD, APOH, CAMP, CETP, CFD, CFHR1, CHN2, COMP, CST3, EFEMP1, F13B, FBLN1, GPLD1, GSN, HRG, IGFBP6, ITIH1, ITIH2, KLKB1, LCN2, LUM, LYZ, MMRN2, PCYOX1, PGLYRP2, PI16, PLTP, S100A12, SERPINA4, SERPINA5, SERPINF1, SHBG, TNXB, TTR, VASN

Column: pnas.2116730119.sd02.xlsx-Sheet_1-Unnamed_11
Genes (1039): A3GALT2, ABCA1, ABCA13, ABCA2, ABCA7, ABCB9, ABCC2, ABHD3, ACADM, ACAT1, ACAT2, ACOT13, ACOT9, ACOXL, ADAMTS2, ADAR, ADCY3, ADCY4, ADPRH, AEN, AGRN, AIM2, AKAP3, ALG10, ALG14, ALG5, ALOX12, ALOX15B, AMN1, AMT, ANKFY1, ANKRD33B, ANKRD39, ANLN, AP1M2, APBB3, APOBEC3A, APOBEC3F, APOBEC3G, APOBEC3H, APOL1, APOL2, APOL6, ARF4, ARHGAP11A, ARHGAP18, ARHGAP23, ARHGAP42, ARK2N, ARMCX3, ARPC5L, ARSB, ASCC1, ASPHD2, ASPM, ASPRV1, ATAD2, ATF3, ATF4, ATP2A1, ATP5MC3, ATP6V1G2, ATP8B3, ATP8B4, AURKA, AURKB, AZI2, AZU1, B3GNT7, B4GALT2, B4GALT4, B9D1, BAK1, BAMBI, BATF2, BBX, BCCIP, BCL2L12, BHLHA15, BHLHE41, BICDL2, BIRC5, BLM, BLNK, BLTP1, BLZF1, BMAL2, BMP6, BMP8B, BMPR2, BRCA1, BRCA2, BRD7, BRIP1, BSPRY, BST2, BTN2A1, BTN2A2, BTN3A1, BTN3A2, BTN3A3, BUB1, BUB1B, C11orf24, C12orf75, C19orf84, C1GALT1, C2CD3, C3AR1, C4orf33, C5, CACNA1A, CADM1, CALML4, CALR, CALU, CAPN2, CARD16, CARMIL3, CASP1, CASP10, CASP3, CASP7, CAV1, CCDC17, CCDC194, CCDC32, CCDC51, CCDC71L, CCL3, CCL4, CCNA1, CCNA2, CCNB1, CCNB2, CCNC, CCNE1, CCNE2, CCNF, CCR1, CCRL2, CCT2, CD164, CD24, CD274, CD38, CD70, CDC20, CDC25A, CDC25C, CDC27, CDC45, CDC6, CDC7, CDCA2, CDCA3, CDCA5, CDCA7, CDCA8, CDK1, CDKN1A, CDKN2A, CDKN3, CDT1, CEACAM1, CEACAM6, CEACAM8, CENPA, CENPE, CENPF, CENPH, CENPM, CENPN, CENPO, CENPU, CENPW, CEP128, CEP152, CEP162, CEP55, CEP97, CGAS, CHAC2, CHAF1A, CHAF1B, CHEK1, CHIT1, CHMP5, CHPF, CHST12, CHST8, CIMAP1B, CIP2A, CISD1, CIT, CKAP2L, CKLF-CMTM1, CKS1B, CKS2, CLEC1A, CLEC2B, CLEC5A, CLIC4, CLPTM1L, CLSPN, CMC2, CMPK2, CMTM1, CMTM5, CMTR1, CNGA4, CNIH4, CNKSR1, CNP, COA1, COA6, COBLL1, COL9A2, COMMD3, CORO2A, COX6C, CPAP, CPNE5, CPT1B, CREB3L2, CRELD2, CREM, CRYBG2, CSTF3, CTRL, CTSG, CTTN, CXCL10, CYB561D2, CYCS, CYP51A1, CYSLTR1, DAPP1, DARS2, DBF4B, DBN1, DCUN1D5, DDIT3, DDIT4, DDO, DDX52, DDX60, DDX60L, DEFA1, DENND1B, DENND5B, DEPDC1B, DEPP1, DERL1, DERL3, DESI1, DHCR24, DHFR, DHRS9, DHX58, DIPK1A, DISC1, DLGAP5, DNAJB11, DNAJC1, DNAJC15, DOC2B, DONSON, DRC8, DSCC1, DSN1, DTL, DTX3L, DUSP5, DUT, DYNC2I2, DYNLT1, E2F1, E2F5, E2F8, EAF2, EGF, EHD3, EIF2AK2, EIF2S1, ELANE, ELF1, ELL2, ELMOD3, ELOC, ELOVL3, EMC7, EMC9, EME1, EPG5, EPHB2, EPOP, EPSTI1, ERLEC1, ERP44, ESAM, ESCO2, ESPL1, ETV7, EVI2A, EXO1, EXOC3L1, EXOSC3, EZH2, FABP5, FAM111A, FAM111B, FAM209B, FAM3C, FAM8A1, FANCA, FANCG, FANCI, FANCL, FBXO10, FBXO5, FBXO6, FCGR2B, FCRL5, FEN1, FERRY3, FGFR4, FIRRM, FKBP11, FLCN, FMR1, FOXM1, FOXRED1, FRMD3, FSTL3, FUT8, GADD45B, GALM, GALNT3, GAS2L1, GAS6, GBP1, GBP3, GBP4, GBP5, GBP6, GCC1, GCH1, GCSH, GDPD3, GFI1, GFM2, GFPT1, GGCX, GGH, GINS1, GINS2, GINS4, GLDC, GLRX, GLRX2, GMNN, GMPPB, GNL3, GORASP1, GOSR1, GOT1, GP1BA, GP6, GPD2, GPRC5D, GPRIN1, GPT2, GRAMD1B, GSTO2, GTF3C6, GTPBP1, GTPBP2, GTSE1, GZMB, H1-0, H2AC11, H2AC18, H2AC6, H2AX, H2BC11, H2BC15, H2BC17, H2BC18, H2BC21, H2BC5, H2BC6, H2BC7, H2BC8, H2BC9, H3C6, H4C4, H4C5, H4C8, H4C9, HARBI1, HASPIN, HAUS1, HBS1L, HELLS, HELZ2, HERC5, HERC6, HES4, HIBCH, HIRA, HJURP, HLA-C, HMGB2, HMGB3, HMGCS1, HMGN2, HMGN4, HMMR, HNRNPLL, HOXB4, HPDL, HPN, HSH2D, HSP90B1, HSPA13, HSPA5, HSPD1, HSPE1, HTRA2, HYOU1, IFI16, IFI27L1, IFI27L2, IFI35, IFI44, IFI44L, IFI6, IFIH1, IFIT1, IFIT2, IFIT3, IFIT5, IFITM1, IFITM3, IFNLR1, IFT25, IGF2BP3, IGL, IGLL5, IL15RA, IL18R1, IL1RN, IL27, INKA1, IP6K2, IQCN, IRAK2, IRF4, IRF5, IRF7, IRF9, ISG15, ISG20, ITFG1, ITM2C, JCHAIN, JSRP1, JUN, JUP, KCNAB3, KCND1, KCNN3, KCNQ5, KDELR2, KIAA0319L, KIAA1958, KIF11, KIF15, KIF18A, KIF18B, KIF20A, KIF23, KIF24, KIF2C, KIF4A, KIFAP3, KIFC1, KIR2DL4, KIR2DS4, KIR3DL2, KLHDC7B, KLHDC8B, KLHL14, KNL1, KNTC1, KPNA2, KPTN, KY, LAMC1, LAMP3, LAMP5, LAP3, LAX1, LDLR, LGALS3BP, LGALSL, LHFPL2, LMAN1, LMNB2, LMO2, LOXHD1, LOXL2, LRP8, LRR1, LRRC37A3, LRWD1, LSM3, LY6E, LYG1, LYSMD1, MACC1, MAD2L1, MAD2L1BP, MAGOHB, MAIP1, MANEA, MANEAL, MANF, MAP2K6, MARCKS, MARS1, MASTL, MATCAP1, MCM10, MCM2, MCM4, MCM6, MCUR1, MDK, MEIS1, MELK, MESD, METTL25B, METTL5, MFSD11, MIA3, MICB, MIXL1, MKI67, MLH1, MMD, MOB3C, MORN1, MOV10, MPLKIP, MPO, MPZ, MR1, MRPL1, MRPL13, MRPL19, MRPL32, MRPL44, MRPL49, MRPS18C, MRPS31, MSMO1, MSRB3, MT1E, MT1F, MT2A, MTHFD2, MX1, MX2, MYB, MYBL2, MYBPC3, MYDGF, MYL6B, MYO1D, MYRF, MZB1, NABP2, NASP, NAT1, NBN, NCAPG, NCAPH, NCOA3, NCOA7, NDC80, NDUFA6, NDUFAF6, NEIL3, NEK2, NEU1, NEXN, NFKBID, NFU1, NME1, NMI, NMRK1, NOD1, NOD2, NSF, NT5C3A, NT5DC2, NTNG2, NUB1, NUCB2, NUF2, NUGGC, NUP37, NUS1, OAS1, OAS2, OAS3, OASL, OLFM4, OR2B6, OR52K1, ORC1, ORC6, OSTC, OTOF, OXCT1, PABIR3, PAICS, PALD1, PALM2AKAP2, PANX1, PARM1, PARP10, PARP11, PARP12, PARP14, PARP2, PARP9, PARPBP, PATL1, PATL2, PCLAF, PCNA, PCP2, PDCD1LG2, PDCD5, PDGFA, PDGFRB, PDHX, PDIA4, PDIA5, PDIA6, PDLIM1, PDXP, PERP, PGAP1, PHACTR1, PHACTR2, PHF11, PHGDH, PI4K2B, PIF1, PIK3AP1, PIM2, PIP4K2C, PIPOX, PIWIL4, PKHD1L1, PKMYT1, PLAAT2, PLAC8, PLGRKT, PLK1, PLK4, PLPP3, PLSCR1, PMAIP1, PML, PNOC, PNPT1, POGLUT3, POLB, POLE2, POLQ, POLR2H, POLR3GL, POU2AF1, PPIB, PPM1K, PPP2R1B, PRDX4, PREB, PRF1, PRIM2, PRKAG2, PRKCE, PROB1, PRPS2, PRR11, PRRG4, PRTN3, PSAT1, PSMA3, PSMA4, PSMC2, PSMC3IP, PSMD14, PSMG1, PSTPIP2, PTPRN2, PTTG1, PTX3, PYCR1, PYGM, RAB19, RAB1A, RAB27B, RAB30, RACGAP1, RAD51, RAD51C, RAD54L, RAN, RAP2C, RBBP6, RBBP8, RBCK1, RBM43, RBM45, RCC1, RDH5, REC8, RECQL4, RFC3, RFC4, RGL1, RGS16, RHBDD3, RHBDF2, RHOBTB1, RIGI, RIN2, RIPK3, RMI2, RNASE1, RNF114, RNF213, RNF43, RNGTT, RPH3A, RPL22L1, RPL26L1, RPN2, RRM1, RRM2, RSAD2, RSPH9, RTP4, RUBCN, RUFY4, RUMY1, RUMY2, SACK1D, SAMD4A, SAMD9, SAMD9L, SAP30, SAPCD2, SAT1, SCARB2, SCARF1, SCD, SCFD1, SCN1B, SCN9A, SCO2, SDC1, SDF2L1, SEC11C, SEC24A, SEC24D, SEC61B, SEC61G, SEL1L3, SELENOI, SELENOS, SELL, SEMA3B, SEPHS1, SEPTIN4, SERPINB10, SERPINE1, SERPING1, SERPINI1, SESTD1, SFT2D1, SFXN4, SGO1, SGO2, SHCBP1, SHFL, SHISA5, SIGLEC1, SKA1, SKA2, SKA3, SKIL, SLAMF7, SLC16A14, SLC17A9, SLC1A4, SLC24A4, SLC25A34, SLC25A4, SLC26A8, SLC27A2, SLC27A3, SLC2A14, SLC2A5, SLC35B1, SLC35B2, SLC35F2, SLC37A1, SLC39A11, SLC3A2, SLC44A1, SLC49A3, SLC71A2, SLC7A11, SLCO4A1, SLFN12, SLFN13, SMC2, SMC4, SMIM20, SNRNP25, SNRPG, SNX20, SOCS1, SP100, SP110, SP140, SPAG5, SPATC1, SPATS2, SPATS2L, SPC24, SPC25, SPCS1, SPCS2, SPDL1, SPG11, SPSB1, SPTLC2, SQLE, SRBD1, SRGAP2, SRP54, SRPRB, SSR1, SSR3, SSTR3, ST14, ST7L, STAG3, STAP1, STARD4, STAT1, STAT2, STBD1, STIL, STMN1, STOML1, STON2, STX17, SUB1, SUCNR1, SUV39H2, SYNJ2, SYNPO2, TAP1, TAP2, TARM1, TARS1, TASL, TBXA2R, TCF19, TCN2, TDRD7, TEDC2, TEFM, TENT5A, TFEC, TICRR, TIFA, TIMCC, TIMELESS, TIMM10, TIMM17A, TIMM8B, TIPIN, TK1, TLE1, TLR7, TM9SF1, TMEM106C, TMEM119, TMEM123, TMEM126A, TMEM140, TMEM150B, TMEM156, TMEM268, TMEM39A, TMEM60, TMEM62, TMEM92, TMPO, TNFAIP3, TNFAIP6, TNFRSF13B, TNFRSF17, TNFSF10, TNFSF13B, TNFSF15, TNNT3, TOMM40L, TOMM5, TOP2A, TOR1A, TOR1B, TOR3A, TP73, TPD52, TPX2, TRAFD1, TRAIP, TRAM1, TRAM2, TRIM14, TRIM21, TRIM22, TRIM25, TRIM26, TRIM38, TRIM5, TRIM56, TRIM6, TRIM69, TRIP13, TROAP, TSC22D1, TSLIG1, TSLIG3A, TTC21A, TTC38, TTC7B, TTK, TUBA1C, TUBG1, TUFT1, TXNDC11, TXNDC15, TXNDC5, TXNL4B, TYMS, UAP1, UBA5, UBA7, UBASH3B, UBE2C, UBE2J1, UBE2L6, UBE2S, UBE2T, UBQLNL, UBR1, UBXN8, UCHL5, UCK2, UHRF1, UNC50, UNC93B1, USP18, USP25, USP49, UTS2, VAMP1, VANGL1, VEGFA, VKORC1L1, VRK1, VRK2, VSIG10L, WDFY1, WDHD1, WDR62, WDR76, WEE1, WNT11, WNT5B, WSB1, XAF1, XBP1, XPO1, XRCC2, XRCC3, XRN1, YEATS2, YRDC, ZBP1, ZBTB16, ZBTB32, ZC3H12A, ZC3HAV1, ZCCHC2, ZDHHC13, ZFAND2A, ZFYVE26, ZKSCAN5, ZKSCAN7, ZNF222, ZNF230, ZNF367, ZNF429, ZNF493, ZNF496, ZNF684, ZNF763, ZNF844, ZNFX1, ZNG1A, ZNG1B, ZNG1F, ZSCAN16, ZUP1, ZWILCH, ZWINT

Column: pnas.2116730119.sd02.xlsx-Sheet_1-Unnamed_20
Genes (829): AAMP, ABAT, ABCC5, ABHD14B, ABHD2, ABTB3, ACACB, ACBD6, ACE, ACP3, ACSF2, ACSL6, ADAMTS10, ADGRD1, ADGRE3, ADI1, ADIPOR1, ADK, AGAP3, AGFG2, AHCYL1, AHCYL2, AHNAK, AIF1, AKR7A2, AKT1, AKT1S1, ALAS2, ALDH1A1, ALDOC, ALKBH3, ALKBH7, ALS2CL, AMIGO1, AMPD2, ANAPC16, ANKH, ANP32B, ANXA7, AP2A1, AP3S2, AP4M1, APBB1, APEX1, APRT, ARF5, ARG2, ARHGAP35, ARHGEF10L, ARHGEF4, ARL17A, ARMH3, ARPC3, ARPIN, ARRB1, ARRDC2, ASB13, ASRGL1, ATF5, ATG9B, ATL3, ATN1, ATP1A1, ATRN, AXIN2, BAG5, BBOF1, BCL9, BIN1, BLVRB, BMF, BMP1, BPHL, BRD8, BRICD5, BTBD2, BTBD9, BTD, BTF3, C19orf33, C19orf53, C4B, CA11, CACNA2D3, CACNA2D4, CACNB1, CACNG6, CACNG8, CAMK1, CAMK1D, CAPN5, CARD9, CARHSP1, CASP2, CASS4, CASTOR1, CAT, CBX7, CCDC170, CCDC57, CCNI, CCNY, CCR4, CD1C, CD244, CD3E, CD4, CD40LG, CD7, CD74, CDC123, CDC34, CDIPT, CDK16, CDKL1, CDKN1C, CDPF1, CEBPZOS, CELSR2, CENPB, CERK, CERS5, CES2, CETN2, CFAP410, CFD, CHCHD6, CHD3, CHP1, CHPT1, CHRAC1, CHST7, CIC, CIITA, CIRBP, CKB, CLEC10A, CLEC9A, CMBL, CNNM3, CNOT12, CNPPD1, COQ4, COQ8A, COTL1, COX19, COX4I1, CPA3, CPSF1, CPVL, CREBL2, CRIP2, CROCC, CRTAP, CRTC1, CRYL1, CS, CSDE1, CSF1R, CSTPP1, CTDNEP1, CTDSP2, CTNNBIP1, CTSF, CTSK, CYBRD1, CYFIP2, CYP2S1, CYP4F12, CYSLTR2, CYTH3, DAP3, DAPK1, DBP, DCAF6, DCHS1, DCLRE1B, DDX28, DDX46, DECR2, DELE1, DEPDC5, DGCR6L, DGKA, DHRS3, DLEC1, DNAJB12, DNAJC4, DPP7, DRC12, DTD1, DUS3L, DUSP16, DUSP23, DUSP7, DYM, DYNC2I1, EEF1A1, EEF1D, EEF1G, EEF2, EEF2K, EEIG1, EGLN2, EIF1, EIF2D, EIF2S3, EIF3C, EIF3CL, EIF3D, EIF3F, EIF3G, EIF3H, EIF3K, EIF3L, EIF4B, EIF4E2, EIF4EBP1, EIF4EBP2, EIF4EBP3, ELOB, EMC10, EML3, ENDOG, ENG, ENHO, EPB41, EPHA1, EPHB3, EPHX2, EPN2, ERCC1, ERF, ERGIC3, ERI3, ERN1, ERP27, ESD, ESYT1, EXD3, FAAH, FAM168B, FAM20C, FAM234A, FAM3A, FBL, FBRSL1, FBXL16, FBXL4, FBXO2, FCER1A, FCGBP, FCGRT, FGD6, FGFRL1, FHDC1, FHIT, FLT3LG, FMNL3, FNDC10, FOLR2, FOXN3, FOXP3, FSCN1, FXYD5, FXYD7, GABARAPL2, GAL3ST4, GALNT6, GALT, GAMT, GATA2, GATD1, GDE1, GDPD5, GFUS, GIGYF1, GIMAP1, GLIPR1, GLOD4, GNA12, GPR15, GPR162, GPR68, GPSM1, GPX4, GRK3, GSTM4, GSTP1, HABP4, HADHA, HCN3, HDAC3, HDC, HDGF, HEBP1, HERC1, HES6, HGSNAT, HIC1, HIGD2A, HK1, HLA-DMA, HLA-DMB, HLA-DPA1, HLA-DPB1, HLA-DRA, HLA-DRB1, HNRNPA0, HNRNPA1, HNRNPA1L3, HOOK3, HPS1, HSD11B1L, HSPBAP1, HVCN1, ID3, IDUA, IER5L, IFT122, IGF1R, IGF2BP2, IL11RA, IL16, IL1RAP, IL5RA, IMPDH2, IQSEC2, ISCA1, ISL2, ITPKB, JAZF1, JMJD8, JUND, KANK3, KAT7, KCNAB2, KCNC3, KCNC4, KCTD15, KCTD17, KLHDC3, KLHL22, KLHL3, KLRB1, KPNA1, KRT1, KSR1, LDB1, LDOC1, LFNG, LHPP, LILRA1, LIX1L, LRFN3, LRRC23, LRRC75A, LRRFIP1, LST1, LTA4H, LTB, LTBP3, LYNX1, MAF1, MAFK, MAL, MAN1B1, MAN2B1, MAP2K5, MAP2K7, MAP3K12, MAP3K14, MAP7, MAPK8IP3, MAPKAPK3, MARCHF9, MARCKSL1, MATK, MAVS, MAZ, MBNL3, MCF2L, MED22, MEGF6, MFNG, MFSD12, MICAL2, MIMS2, MOAP1, MORN3, MPZL1, MRAS, MROH1, MS4A14, MS4A7, MT-ATP6, MT-ATP8, MT-CO1, MT-CO2, MT-CO3, MT-CYB, MT-ND1, MT-ND2, MT-ND3, MT-ND4, MT-ND4L, MT-ND5, MTA1, MTCH1, MTFR1L, MXD4, MXI1, MYCL, MYG1, MZF1, NAAA, NAB2, NACA, NAGA, NBL1, NCOA4, NCOR2, NCR3, NDRG2, NDUFV3, NECTIN1, NEIL2, NELL2, NEO1, NEURL1, NEURL4, NFIC, NFXL1, NINJ2, NLRP1, NOA1, NONO, NOP53, NOXA1, NPIPB4, NPTXR, NR1D1, NR3C2, NR4A1, NR6A1, NRG1, NRM, NSG1, NSMCE1, NSMF, NUBP1, NUDT16L1, NUDT3, NUDT4, NUDT5, OAZ2, OCEL1, OLFM2, OR2W3, OXA1L, P3H3, PA2G4, PABPC1, PABPC4, PACS1, PACS2, PAGE2B, PAM, PAPSS2, PAQR7, PAQR8, PATJ, PATZ1, PBXIP1, PCBP2, PCNX2, PCTP, PDE8A, PDPR, PEA15, PECAM1, PFKFB2, PFN2, PGLS, PHB2, PHETA1, PHF20, PHLDB3, PI16, PID1, PIGX, PIK3R6, PIP4K2A, PIP5K1C, PITPNC1, PITPNM1, PLD4, PLEK2, PLEKHB1, PLEKHG5, PLXND1, PNPLA4, POLR1D, POLR1E, POLR3C, POMZP3, PPARD, PPM1F, PPM1N, PPP1R13B, PPP1R9B, PRAG1, PRKAR2A, PRKCSH, PRMT2, PROSER3, PRSS33, PRXL2B, PSKH1, PSME4, PTAFR, PTDSS1, PTGDR2, PVR, QARS1, RAB11B, RAB34, RAB40C, RACK1, RALBP1, RASA4, RASA4B, RBM15B, REEP6, RETREG3, REX1BD, RFLNB, RGS12, RHOB, RIOK3, RIPOR1, RMND5A, RNF11, RNF187, RNF207, RNF214, RNF216, RNF220, RNF44, RNH1, RNPEPL1, ROBO3, ROGDI, RPA2, RPGR, RPGRIP1, RPL10, RPL10A, RPL12, RPL13, RPL13A, RPL14, RPL18, RPL18A, RPL19, RPL22, RPL23A, RPL27A, RPL28, RPL29, RPL3, RPL32, RPL36, RPL37, RPL37A, RPL38, RPL4, RPL5, RPL6, RPL7A, RPL8, RPLP1, RPLP2, RPS11, RPS12, RPS13, RPS14, RPS15, RPS16, RPS19, RPS2, RPS20, RPS23, RPS25, RPS26, RPS27A, RPS28, RPS3, RPS4X, RPS5, RPS6, RPS6KA4, RPS6KA5, RPS8, RPS9, RSL1D1, RTN1, SARDH, SASH1, SCAP, SELENOM, SEMA4C, SEPTIN1, SEPTIN9, SERGEF, SERPINH1, SERTAD2, SGK1, SGPL1, SGSM2, SH3BGRL, SH3RF3, SHARPIN, SIGIRR, SIN3A, SIN3B, SIRT3, SKAP1, SKI, SLAMF8, SLC15A3, SLC1A5, SLC25A1, SLC25A13, SLC25A29, SLC25A6, SLC27A1, SLC29A3, SLC2A4RG, SLC35E1, SLC39A4, SLC41A3, SLC45A3, SLC46A1, SLC48A1, SLC7A7, SLC8B1, SLC9D1, SMARCA2, SMARCC1, SMDT1, SMPD3, SNAP47, SNAPC2, SNED1, SNUPN, SNX17, SNX33, SORBS3, SPEG, SPG21, SPIRE1, SPNS3, SPOCK2, SPRYD3, SRCAP, SRSF8, ST13, STAM, STEAP3, STK32C, STMN3, STMP1, STN1, STUB1, STXBP1, SUMF1, SUN2, SURF2, SYNE2, SYT17, TBC1D10A, TBC1D16, TBC1D17, TBC1D22A, TBC1D5, TBCD, TCEAL3, TCEAL4, TCF25, TCF7, TCP11L2, TCTN1, TDRKH, TESPA1, TEX264, TGFBI, TGIF1, TGOLN2, THAP7, THRA, TIAM1, TIFAB, TIGD3, TIMM10B, TIPE1, TLE2, TLE5, TMCC1, TMEM150A, TMEM164, TMEM203, TMEM53, TMEM86A, TMEM8B, TNFRSF8, TNFRSF9, TNRC6C, TOM1L2, TOP1MT, TP53INP2, TPCN1, TPGS2, TPPP, TPPP3, TRAF1, TRAF7, TRAK1, TRAPPC12, TRAPPC6A, TRERF1, TRIB3, TRIM46, TRIR, TRMO, TSPAN18, TSPAN4, TSPAN5, TTC9, TTLL1, TTLL4, TTYH2, TUBB4A, TUBGCP2, TUBGCP6, TUFM, UBA52, UBAC1, UBE2D4, UBE2V1, UBE4B, UBXN1, UBXN11, UCP2, UROS, USE1, USF3, USP13, USP20, USP27X, USP7, USP9X, UXT, VASH1, VEGFB, VENTX, VIPR1, VPS28, VPS37C, VPS41, VPS51, VSIG1, VTI1B, WASF2, WDPCP, WDR59, WDR70, WDR82, WDR86, WIPI2, WNK1, WNT10B, XRN2, XYLT1, YBEY, YBX1, YOD1, YTHDF1, YY1, ZBTB40, ZBTB42, ZBTB44, ZBTB46, ZBTB7A, ZCCHC14, ZDHHC1, ZDHHC2, ZDHHC3, ZFYVE21, ZG16B, ZNF134, ZNF217, ZNF219, ZNF358, ZNF362, ZNF385A, ZNF395, ZNF414, ZNF428, ZNF473, ZNF524, ZNF552, ZNF579, ZNF580, ZNF581, ZNF609, ZNF629, ZNF653, ZNF66, ZNF703, ZNF710, ZNF740, ZNF773, ZNF853, ZNF875, ZNRF1, ZRANB1, ZSCAN18, ZSCAN5A

Column: pnas.2116730119.sd12.xlsx-IFNA1-Spearman_correlations_between_indicated_IFNs_and_MS_proteomics; pnas.2116730119.sd12.xlsx-IFNA10-Spearman_correlations_between_indicated_IFN_ligand_and_MS_proteomics; pnas.2116730119.sd12.xlsx-IFNA16-Spearman_correlations_between_indicated_IFN_ligand_and_MS_proteomics; pnas.2116730119.sd12.xlsx-IFNA2-Spearman_correlations_between_indicated_IFN_ligand_and_MS_proteomics; pnas.2116730119.sd12.xlsx-IFNA4_16-Spearman_correlations_between_indicated_IFN_ligand_and_MS_proteomics; and 7 more
Genes (305): A1BG, A2M, AACS, ABCC2, ACTB, ACTC1, ACTG1, ACTN1, ACTR3, ADIPOQ, AFM, AGT, AHSG, ALB, ALDOA, ALDOB, AMBP, ANG, ANGPTL6, ANK1, ANXA6, APCS, APMAP, APOA1, APOA2, APOA4, APOB, APOC1, APOC2, APOC3, APOC4, APOD, APOE, APOF, APOH, APOL1, APOM, ARPC1B, ATP2A3, ATP5F1B, ATRN, AZGP1, B2M, BCHE, BLVRB, BST1, BTD, C1QA, C1QB, C1QC, C1R, C1RL, C1S, C2, C3, C4A, C4B, C4BPA, C4BPB, C5, C6, C7, C8A, C8B, C8G, C9, CA1, CALR, CAMP, CAP1, CAPZA1, CAT, CAVIN2, CD14, CD5L, CDH13, CETP, CFB, CFD, CFH, CFHR1, CFHR2, CFHR3, CFHR5, CFI, CFL1, CFP, CHN2, CLEC3B, CLIC1, CLU, CNDP1, CNN2, COL6A3, COMP, CORO1A, CORO1C, CP, CPB2, CPN1, CPN2, CRP, CST3, CTSD, DBH, DEFA1, ECM1, EFEMP1, ENPP2, ERN1, F10, F11, F12, F13A1, F13B, F2, F5, F7, F9, FBLN1, FCGBP, FCGR3B, FCN2, FCN3, FERMT3, FETUB, FGA, FGB, FGL1, FLNA, FN1, FOXN4, FTL, GAPDH, GC, GGH, GP1BA, GPI, GPLD1, GPX3, GREB1L, GSN, HABP2, HBA1, HBB, HBD, HBG1, HGFAC, HLA-A, HP, HPR, HPX, HRG, HSPA5, HSPA8, HSPG2, ICAM1, IGFALS, IGFBP2, IGFBP3, IGFBP4, IGL, IGLL1, IGLL5, INHBC, ITGA2B, ITGB3, ITIH1, ITIH2, ITIH3, ITIH4, JCHAIN, KLKB1, KNG1, KRT1, KRT10, KRT2, KRT86, KRT9, LBP, LCAT, LCN2, LCP1, LDHB, LGALS1, LGALS3BP, LILRA3, LIMS1, LOC102723407, LOC102724971, LPA, LRG1, LTF, LUM, LYZ, MAN1A1, MASP2, MBL2, MFAP4, MICU2, MINPP1, MMP2, MMRN1, MST1, MYH9, MYL12A, MYL6, NEB, OAF, ORM1, ORM2, PARN, PARVB, PCSK9, PCYOX1, PDIA3, PDLIM1, PF4, PFN1, PGLYRP2, PI16, PIGR, PIKFYVE, PKM, PLEK, PLG, PLTP, PON1, PPBP, PPIA, PRDX2, PRDX6, PRG4, PROC, PROS1, PROZ, PRSS1, PSMA5, PZP, QSOX1, RAB10, RAP1B, RBP4, RNASE1, RNASE4, RTN4, RTN4R, S100A12, S100A8, S100A9, SAA1, SAA2, SAA4, SELENOP, SELL, SELP, SERPINA1, SERPINA10, SERPINA3, SERPINA4, SERPINA5, SERPINA6, SERPINA7, SERPINC1, SERPIND1, SERPINF1, SERPINF2, SERPING1, SFTPB, SH3BGRL3, SHBG, SLC2A14, SLC35D4, SLC4A1, SPARC, SPARCL1, STOM, SYNM, TAGLN2, TF, TFRC, TGFBI, TGFBR2, THBS1, THBS4, TIMP1, TLN1, TNXB, TPI1, TPM3, TPM4, TTR, TUBA4A, TUBB, TUBB1, TYMP, VASN, VCL, VNN1, VTN, VWF, WDR1, YWHAE, YWHAZ, ZYX

Column: pnas.2116730119.sd06.xlsx-Sheet_1-Unnamed_15
Genes (360): ABHD12, ABL2, ACP5, ACRV1, ADAM12, ADAM17, ADAMDEC1, ADAMTS15, ADAMTSL2, ADGRG5, ADPRH, AGRN, ALKBH2, ANGPTL1, ANKRD1, ANXA8, APCDD1, APCS, ARL5B, ARMC5, ARPP21, ARSA, ASAP2, ATF6, B3GALT1, B4GALNT1, B4GALT3, BAG4, BATF, BCAR3, BDP1, BIRC7, BMP10, BMP2, BRD1, BRD2, BRD4, BRPF1, BRSK2, BSG, C10orf105, C1GALT1C1, C1QC, C1QTNF1, C1RL, C3, C6, C9, CA9, CALN1, CCDC51, CCDC90B, CCL7, CCL8, CCN4, CD274, CD4, CDH11, CDH7, CDHR1, CELF2, CFB, CHST4, CHST6, CISD2, CLEC11A, CLEC2D, CLEC7A, CLMP, CLN5, COL23A1, CPVL, CREBBP, CRIM1, CSF1, CSNK1D, CTCF, CTSG, CUBN, CXCL10, CXCL11, CYB5R1, DEFB103A, DEFB116, DHX58, DIDO1, DNAJC11, DNAJC15, DNMT3L, DPP10, DTX3L, DUT, DYNLL1, EFNB3, EGFR, EHF, ENTREP1, EPDR1, EPHB2, ERBB2, EREG, ETNK1, EVPL, EXOSC1, F5, FAM162B, FATE1, FAXDC2, FCAR, FCGR1A, FCGR3B, FCN3, FGF12, FGF3, FGF5, FGFR3, FGG, FLRT3, FNDC4, FOLR2, FOXC2, FSTL4, FTL, FURIN, GABBR1, GALNT3, GBP1, GBP2, GCH1, GCNT1, GCNT2, GDF3, GDF9, GDNF, GEM, GFRA1, GFRA3, GJA1, GLUL, GNGT2, GNS, GOLM1, GOLM2, GRAMD1C, GRN, GSTA3, GSTT1, GZMB, GZMH, H2AC25, H2AZ1, H2BC21, H2BC26, HAMP, HDGFL2, HECW1, HEXB, HIKESHI, HOGA1, HOPX, HP, HPSE, HRK, HS3ST5, HSPA1A, IDO1, IFIT3, IFNA1, IFNA4, IFNA6, IFNL2, IFNL3, IGDCC3, IGSF9B, IL12RB1, IL15RA, IL1B, IL1RAPL2, IL22RA1, IL25, IL2RA, IL31RA, IL36B, IL38, IL4, IL7R, INHBB, IRF9, ISG15, ITGAL, ITIH4, ITM2B, JAG2, JPT1, KCNMB3, KEL, KIF22, KIR3DL2, KIR3DS1, KLK4, LAG3, LAP3, LCP1, LEAP2, LGALS3BP, LGMN, LIF, LILRA3, LILRB3, LMAN2, LMNB1, LRIG1, LRP8, LRRTM4, LST1, LTA4H, LY6G6D, MADCAM1, MAFG, MAMDC2, MAP4K3, MARCKSL1, MASP1, MATK, MDK, MEF2C, MFRP, MGA, MICOS10, MINAR1, MMP17, MRAP, MRPL34, MUC1, MX1, MXI1, MYCT1, NAB1, NADK, NDUFB11, NECTIN1, NETO1, NID1, NLRP4, NMI, NOP16, NPPA, NPTX2, NR1D1, NUCB1, OAF, OAS1, OBP2A, OLFM4, OPRPN, PAPLN, PAPPA2, PCDHGC3, PDIA4, PECAM1, PLA2G10, PLA2G2C, PLA2G5, PLAAT2, PLAAT3, PLOD3, PLXNB2, POMC, POR, PPARGC1A, PRC1, PRDX4, PRKCZ, PRLH, PRNP, PSG1, PSG6, PSMA2, PTH1R, QPRT, RAB39B, RBBP4, RGS1, RGS5, RIGI, RMI1, RNF114, ROBO3, RPA2, RTP4, SATB1, SCARB2, SEMA3B, SEMA4A, SEMA6C, SERPING1, SETMAR, SF1, SGF29, SHC4, SIGLEC11, SIGLEC12, SIGLEC5, SIGLEC9, SLAMF6, SLC14A1, SLC35G2, SMCO2, SMIM13, SMOC1, SMPD1, SMPDL3A, SOD1, SORT1, SOST, SPRED1, SPSB1, SPTAN1, SPTLC2, SRSF6, SSRP1, ST6GALNAC3, STAB1, STAT1, STC1, STC2, SUFU, SURF1, SV2A, SYT17, SYTL4, TAFA2, TCL1B, TCN2, TENM3, TGFB1, TGFB2, TGFBR2, TINAGL1, TMPRSS15, TNFRSF10A, TNFRSF10B, TNFRSF6B, TNFRSF8, TNFSF10, TNFSF18, TNMD, TPP1, UGP2, UNC13A, VIM, VRK1, WARS1, WNT3A, XRCC4, YME1L1, YTHDC1, ZNF10, ZNF175, ZNF264

Column: pnas.2116730119.sd06.xlsx-Sheet_1-Unnamed_26
Genes (571): A4GALT, ACADS, ACBD6, ACVRL1, ADAM23, ADAMTSL1, ADGRE2, ADGRG2, ADI1, ADIPOQ, ADPGK, AFM, AGA, AHSG, AKR1B10, AKR1C3, ALB, ALPL, AMN, ANGPT2, ANGPTL3, ANTXR1, ANTXR2, ANXA2, ANXA7, AP1G2, APOA4, APOC1, APOC3, APOH, APOM, APTX, ARB2A, ARF5, ARFIP2, ARG1, ARHGAP1, ARHGEF25, ARL11, ARPC3, ART3, ASAH2, ASPA, ASPN, ASPRV1, ATP1B1, ATP1B2, ATP2A3, ATRN, B3GALT2, B3GNT8, B4GALT2, B4GALT6, BAMBI, BCAR3, BCL10, BMP4, BMP6, BMP7, BOC, BST1, C1QTNF3, C1R, CA13, CA4, CA6, CADM1, CADM2, CADM3, CALB1, CALCOCO2, CAMK4, CAMP, CANT1, CBLN4, CCDC126, CCDC80, CCL14, CCL16, CCL17, CCL21, CCL22, CCT5, CCT7, CD300E, CD36, CD3E, CD46, CD55, CD58, CD59, CD93, CDH17, CDH5, CDHR3, CDK2AP2, CDNF, CDON, CELA3B, CFD, CFHR2, CHAD, CHGA, CHGB, CHRDL2, CILP2, CIRBP, CLEC10A, CLEC4G, CLIC2, CLMP, CLSTN2, CNN1, CNPY3, CNTF, CNTFR, CNTN1, CNTN4, CNTNAP2, COL11A2, COL13A1, COL15A1, COL18A1, COL1A1, COL28A1, COL2A1, COL6A3, COLEC12, COMP, COMT, CP, CPA4, CPLX1, CPNE1, CPT1B, CR1, CR2, CRABP2, CRADD, CREB3L4, CRHBP, CRLF1, CROT, CRTAC1, CSF2RA, CSRP2, CST1, CST2, CST6, CST8, CTHRC1, CTSB, CTSV, CXCL12, CYB5D2, CYB5R3, CYCS, DAPK1, DCLK1, DCP1A, DDAH1, DDR2, DDX19B, DDX25, DDX46, DEFA5, DEFB135, DEPP1, DLK1, DLK2, DNER, DRGX, DSC2, DSG2, EDAR, EDIL3, EDN2, EFHD1, EFNA2, EFNA5, EFNB1, EFNB2, EGFR, EHMT2, EIF4E, ELL2, EMILIN3, ENDOU, ENG, EPHA1, EPHA4, EPHA5, EPHB1, EPHB6, EPO, ESAM, ESRRA, F13B, FABP1, FABP3, FABP4, FABP9, FAM20B, FAM3B, FANK1, FASLG, FBLN1, FCRL4, FGFR1, FIS1, FJX1, FKBP3, FLRT2, FLT3LG, FMOD, FREM2, FUT9, GALK1, GALNT16, GAS1, GAS7, GCG, GHRL, GKN1, GLIPR1, GLO1, GLTPD2, GM2A, GPNMB, GREM2, GSN, GSTM3, GSTP1, GUCA1A, HAGH, HAPLN1, HEMK2, HMGN1, HNRNPH1, HOMER1, HOMER2, HPGDS, HRG, HSPA1A, HSPB6, HTATIP2, IFNGR1, IGDCC4, IGF1, IGF1R, IGFBP3, IGFBP6, IGFBP7, IGLON5, IGSF3, IL11RA, IL17B, IL17RA, IL17RC, IL17RD, IL1R1, IL2, IL21, IL22RA2, IL2RB, IL36RN, INHBA, INSL5, INSR, ISLR2, ITIH1, ITIH2, JAG1, JAKMIP3, JAM2, JTB, KAT2A, KCNIP1, KIR2DS4, KIR3DL1, KIT, KLK10, KLK11, KLK13, KLK14, KLK8, KLKB1, KLRC3, KRT20, LAMTOR3, LCT, LECT2, LEFTY2, LHCGR, LIPN, LRIG3, LRP11, LRRC15, LRRC4C, LRTM2, LSAMP, LUM, LY75, LYPD3, LYVE1, LYZ, MAD1L1, MAGEA10, MANBA, MANSC4, MAP1LC3B, MAP2K4, MATN2, MATN4, MDGA2, MFAP2, MGAT4C, MIA, MICALL2, MID2, MIF, MMP12, MMP2, MPL, MPZ, MRC2, MSMB, MSMP, MSR1, MTAP, MTHFD1, MTHFS, MUTYH, MXRA7, MXRA8, MYOC, NAGLU, NAGPA, NANS, NBL1, NCMAP, NDST1, NEGR1, NELL2, NETO2, NFKBID, NMB, NMRAL1, NOTCH3, NOTUM, NPDC1, NPTN, NPTX1, NPW, NRGN, NRXN1, NRXN3, NT5C, NTF3, NTM, NTNG1, NTRK2, NTRK3, OCRL, OLFM1, OPCML, OTOR, OVCA2, PA2G4, PAFAH2, PAPPA, PCBP1, PCDH9, PCDHGA1, PCOLCE, PCOLCE2, PCSK1, PCSK1N, PCYOX1, PDGFRL, PEAR1, PEF1, PENK, PET117, PFKFB3, PGK1, PGLYRP2, PGRMC1, PHEX, PI3, PIANP, PIK3C2A, PIN4, PKLR, PLA2G12B, PLA2G7, PLA2R1, PLPP4, PMEL, POFUT1, POFUT3, POMGNT2, POSTN, PPIC, PPIH, PPP3R2, PRG2, PRG3, PRKAR2A, PRSS27, PSAPL1, PSMB3, PTGDS, PTGES3, PTGFRN, PTK7, PTPN4, PTPN9, PTPRD, PTPRR, PXDN, PYY, QPCT, QPCTL, QSOX2, RAB13, RAB27A, RAET1G, RBM3, RBP4, RBP7, RCVRN, REG1A, REG1B, REG4, RELL2, RGMA, RGMB, RHPN2, RNASE4, RNF149, RNF150, ROR1, ROR2, RPS6KB1, RRM1, RUVBL1, S100A16, S100A5, S100P, SATB2, SBSN, SCARA5, SCARF2, SCGB3A1, SCIN, SCMH1, SCN2B, SDCBP, SECTM1, SELENOM, SELPLG, SEMA3C, SEMA4C, SERPINA4, SERPINA5, SERPINA9, SERPINB13, SERPINB5, SET, SEZ6L, SFRP4, SH3BGRL, SH3BGRL3, SH3GLB2, SHBG, SIRT5, SLAMF1, SLC27A2, SLIT2, SLITRK1, SLITRK3, SLITRK4, SLITRK5, SMAD4, SMIM9, SMOC2, SNX7, SOD2, SOD3, SPIN1, SPINK1, SPINK14, SPINK4, SPINK5, SPINK7, SPINT1, SPINT2, SPON2, SRL, ST6GALNAC6, STAP1, STAT5B, STAT6, STX1A, STX2, SUMF1, SVIP, TAF10, TAFA5, TAGLN, TAGLN2, TCP11, TEK, TES, TESC, TFF2, TFF3, TGFBR3, THBS2, THBS3, THBS4, THPO, TIMP2, TLL1, TMEFF1, TMEM106B, TMEM132C, TMEM132D, TMEM59L, TNFRSF10D, TNFRSF19, TNFRSF21, TNR, TNXB, TPSAB1, TREM1, TRIL, TSR3, TSTD1, TWSG1, U2AF2, UBASH3B, UBE2D4, UBE2K, UBE2N, UFC1, UNC5B, UNC5C, UNC5D, UPK3BL1, USP15, VAMP2, VASN, VAT1, VIT, VOPP1, VTI1A, VWA2, VWC2, WFDC10A, WFDC5, WIF1, XG, XXYLT1, YARS1, YWHAE, YWHAG, ZAP70, ZFAND1, ZNF334
